Gene lists read by software from the paper's tables and supplementary files (Rummagene). Names were converted to human gene symbols, whatever the organism studied; row order is not kept.

Genes (23): IL2RA, MALT1, HLA-DRA, CD44, FOXP3, LEF1, TAB2, MAPK3, ICOS, IL10RA, JUN, TNFAIP3, NFKBIA, HLA-DRB1, CCR7, RUNX1, PIK3R1, JUNB, FOS, MAP3K8, TGFBI, VIM, CD69
Column: uxad116.nxml--Gene_Symbol_gene_synonyms
Caption: of these genes, including their fold changes in the analyzed comparisons, are presented in **Table 2**  Characteristics of highly significant Treg relevant DEGs obtained by comparing THI-1 with THI-2 and control group. Positive fold change value indicates an increase of expression, while a negative fold change indicates a decrease in expression between compared pairsICOSHLA-DRAFOXP3IL2RACCR7TNFRSF1B/TNFR2JUNSELL/CD62LLEF1PIK3R1TGFBIKLF10/TIEGTNFAIP3TAB2HLA-DRB1VIMMAP3K8CD44IL10RACD69FOSNFKBIAMAPK3MALT1JUNBRUNX1LOC100507006CHRM3-AS2MIR548AZMIR548AA2MIR3929

Paper: PMC10719223
